Paper: PMC10601990
Source: Rummagene, which extracts columns of genes from supplementary tables. Genes are given as human symbols even where the study used another organism, and not in the table's order.

Column: v1.xml-Table_2-Locus_name
Genes (17): ABCA1, APOE, ARHGAP21, B3GLCT, C9, CETP, CFH, CFI, COL4A3, COL8A1, LIPC, RAD51B, SLC16A8, TGFBR1, TNFRSF10A, TRPM3, VEGFA
